Paper: PMC10696116
Source: Rummagene, which extracts columns of genes from supplementary tables. Genes are given as human symbols even where the study used another organism, and not in the table's order.

Column: mmc2.xlsx-Microglia_Phenotypes_All-HAM
Caption: identical enrichment levels as compared to sorted microglial cells (Figure 3C; Tables S2 and **S3**)  Table S3. Cell marker lists used for GSEA analysis, related to Figures 3–5
Genes (40): STEAP3, GYPC, RUNX3, FBRSL1, LSR, ZNF696, SMIM3, TGFBI, ULK3, PTPRG, A1BG, ZNF843, KCNJ5, APOE, SLC38A7, SMAD7, ATOH8, GAS2L1, PHETA1, S100A4, VENTX, ADAMTS13, DPYD, ADAM8, TSHZ3, RFX2, CLDN15, PLXNC1, FOXP1, TM9SF1, ZNF703, TTYH3, EMP2, CBX6, ARSA, CHCHD5, ACD, IL15, SECTM1, PSTPIP1

Column: mmc2.xlsx-Microglia_Phenotypes_All-MIMS_Foamy
Caption: identical enrichment levels as compared to sorted microglial cells (Figure 3C; Tables S2 and **S3**)  Table S3. Cell marker lists used for GSEA analysis, related to Figures 3–5
Genes (84): PSAP, EEF1A1, CD81, BTG1, GPD2, CDK14, CPM, PTPRG, FTL, TREM2, RPS6KA2, CEBPA, LGALS9, MAP3K2, TNFAIP2, PRKCE, ABCA1, KCNMA1, ALDH1A1, TFF3, PLA2G7, ITGAV, ASAH1, LPL, CD63, IL18, PDE8A, NPC2, ABCG1, SAT1, ACSL1, CTSB, MT-CO3, HEXB, CTSL, SYTL3, ZFP36, SFTPA1, CYP27A1, CTSV, TUT7, NOTCH2, AKR1B1, ZNF331, MSR1, HIF1A, MT-ND3, VIM, MERTK, MET, APP, DUSP16, RDX, SGK3, RPSA, PPARG, AP1B1, SERPINE1, PDE3B, IL6, TXNRD1, DPYD, RPS9, SGK1, FTH1, JUNB, IGF1R, MAP4K3, CXCR4, DUSP1, ZNF438, LRP1, NAMPT, TIMP2, PLD3, SIGLEC8, APOE, TMSB4X, NUPR1, PPT1, HGF, CD9, LIPA, GRN

Column: mmc2.xlsx-Microglia_Phenotypes_All-MIMS_Iron
Caption: identical enrichment levels as compared to sorted microglial cells (Figure 3C; Tables S2 and **S3**)  Table S3. Cell marker lists used for GSEA analysis, related to Figures 3–5
Genes (92): CLK1, JUND, RPL6, RPLP1, RPS23, HLA-DRB1, CREM, FCGR2A, MT-ND2, RPS24, HLA-DRA, SOD1, AKR1B1, NFKBIA, CCNI, S100A11, HSPB1, TCP1, RPS20, RIPK2, TIMP2, HLA-DPA1, ENO1, HSPD1, RPL37A, TOP2B, KDM5B, SFTPA1, FTH1, CD68, RPL5, RPS28, SLC25A6, EEF2, SAT1, MT-CO3, CD9, CD99, CXCL16, C1QB, CD74, ADAM9, AFF4, HSPA6, HMOX1, UQCRQ, TREM2, TXNIP, ITGB1, NAMPT, JUNB, ZNF90, RPL12, HSP90AB1, CNBP, EEF1A1, SLC7A5, GRN, EEF1D, ACTB, ACSL1, MT-CO1, EIF4A2, C1QA, FCGRT, FCGR3A, HIF1A, SIK3, CASP1, RPL19, FKBP4, CDK14, HLA-DQB1, LDHA, APOE, RPLP2, PPIA, CYBA, HSP90AA1, GNAO1, FTL, HSPA9, CD63, PRKAR1A, KCNK13, HNRNPK, PDE8A, HSPA4, HINT1, CD14, TXNRD1, BTG1
